Paper: PMC11021337
Gene lists read by software from the paper's tables and supplementary files (Rummagene). Names were converted to human gene symbols, whatever the organism studied; row order is not kept.

Column: 10456_2024_9906_MOESM5_ESM.xlsx-Tabelle1-Unnamed_1
Genes (11): FBXW11 PCDH1 GSK3B SMARCC2 PPP3CB CSNK1G1 CSNK1D TLE2 ARID1B TCF7L2 PPP2R5C

Column: 10456_2024_9906_MOESM5_ESM.xlsx-Tabelle1-Unnamed_2
Genes (24): PUF60 TLE2 INO80 TBL1XR1 ARID1B NFATC4 BTRC CSNK2A1 PPP3CB CREBBP FBXW11 TCF7L2 CSNK1G1 SMARCA1 PPP3CC CTNNB1 CSNK1E SMAD5 ACTG1 NLK SMARCC2 CSNK1D AXIN1 SMAD4
